Paper: PMC3433856
Gene lists read by software from the paper's tables and supplementary files (Rummagene). Names were converted to human gene symbols, whatever the organism studied; row order is not kept.

Column: cin-11-2012-157.nxml--Haploinsufficient_genes
Caption: 129 SNPs were found to create binding sites for 234 miRNAs in 29 genes (**Table 1**)  List of SNPs in the haploinsufficient tumor suppressor genes that created microRNA binding sites in their 3′UTRATMBAG1CAMTA1CDH1CDKN1BCHEK1CLUCTCFDFFBDIRC2ETV6FBXW7FEN1KIF1BKLF5MDM2PAX5PPARAPTCH1PTENRAD50RB1RXRASERPINB5SMAD4SOX9TNFAIP3TP53VHL
Genes (31): ATR BLM BUB3 CDH1 CLU DDB2 DGCR8 DICER1 DLL4 DMP1 DOK2 FBXO11 FEN1 KAT5 KLF5 MLH1 MSH2 MUS81 NBN NF1 NF2 PINX1 RAD17 RB1 RPS14 RUNX1 RXRA TARBP2 TNFAIP3 TP53BP1 XPO5

Column: cin-11-2012-157.nxml--Gene
Genes (29): ATM BAG1 CAMTA1 CDH1 CDKN1B CHEK1 CLU CTCF DFFB ETV6 FBXW7 FEN1 KIF1B KLF5 MDM2 PAX5 PPARA PTCH1 PTEN RAD50 RB1 RXRA SERPINB5 SLC49A4 SMAD4 SOX9 TNFAIP3 TP53 VHL
